Paper: PMC10730087 (part 1 of 4)
Source: Rummagene, which extracts columns of genes from supplementary tables. Genes are given as human symbols even where the study used another organism, and not in the table's order.

Column: develop-150-201899-Dataset3.xlsx-Sarcomere_Metagene-ACTN2
Caption: Click here for additional data file
Genes (69): AHNAK2, AKAP6, ANK2, ANK3, ASPH, ATP2A2, CACNA1C, CACNA2D1, CACNB2, CAMK2D, CASQ1, CFL2, CMYA5, CORIN, COX5A, COX7B, CTNNB1, DMD, DTNA, FBXO32, FERMT2, FHOD3, FLNC, HOMER1, ITGB1, ITGB1BP2, KAT2B, KCNH2, KRT8, LAMA2, LDB3, LMOD1, LMOD2, MYBPC3, MYL12B, MYL4, MYL6, MYL7, MYO18B, MYOM1, MYOZ2, NEBL, NEXN, NPPA, OBSCN, PALLD, PGM5, PLN, POPDC1, POPDC2, PPP1R12B, RYR2, SLC8A1, SLMAP, SMPX, SORBS2, SVIL, SYNE1, SYNM, SYNPO2L, TNNC1, TNNI1, TNNT2, TPM1, TRDN, TRIM55, TRIM63, TTN, UQCRB

Column: develop-150-201899-Dataset3.xlsx-Calcium_Metagene-ACTN2
Caption: Click here for additional data file
Genes (27): AKAP6, ANK2, ANK3, ASPH, CACNA1C, CACNA1E, CACNA1H, CAMK2D, CHRM3, CTNNB1, DMD, ERBB4, FGF12, HOMER1, HSP90AA1, MYLK2, NPTN, PDE1A, PDE1C, PDE4D, PKP2, PLCB1, PLN, RYR2, SLC8A1, TACR1, TRDN

Column: develop-150-201899-Dataset3.xlsx-EGF_Metagene-ADAM33
Caption: Click here for additional data file
Genes (13): C1S, COMP, FAT1, FAT4, FBLN1, FBLN2, HEG1, HMCN1, ITGB8, ITGBL1, LAMA4, SLIT3, SVEP1

Column: develop-150-201899-Dataset4.xlsx-WT_v_UBE2B_Null1_WT_up-ext_gene
Caption: Click here for additional data file
Genes (829): AAK1, AASS, ABCC9, ABHD5, ABLIM1, ACADM, ACOT13, ACSS2, ACTN2, ADAM23, ADAM32, ADAMTS9, ADAP1, ADCY5, ADD1, ADPRHL1, AFAP1L1, AFG3L2, AGL, AK2, AK9, AKAP13, AKAP6, AKAP9, AKIRIN1, ALPK2, ANAPC16, ANAPC5, ANK2, ANK3, ANKRD11, ANKRD13A, ANKRD18A, ANKRD26, ANKRD50, ANO5, ANO6, ANTXR2, AP1B1, AP1M1, AP1S2, AP3D1, AP4E1, AP5M1, APOOL, ARFGAP1, ARFGEF2, ARHGAP26, ARHGAP42, ARHGAP5, ARHGEF9, ARID1B, ARNT, ASB13, ASB2, ASH1L, ASPH, ASTN2, ATAD1, ATE1, ATG16L1, ATP11A, ATP13A3, ATP2A2, ATP5F1C, ATP5MC1, ATP5PF, ATP6V1C1, ATPAF1, ATRX, AZI2, B2M, B4GALNT3, BCO2, BEX3, BIRC6, BLOC1S6, BNIP2, BPTF, BRD10, BRWD1, BTBD1, BTRC, BZW2, C10orf71, C1QBP, C2CD3, C3orf18, C5orf24, C9orf72, CACHD1, CACNA1C, CACNA2D1, CACNB2, CACYBP, CAMK2D, CAP2, CAPZA2, CASQ1, CAST, CBX5, CCAR1, CCDC141, CCDC69, CCDC82, CCL5, CCPG1, CCSER2, CD46, CD48, CD52, CD69, CDC14B, CDC37L1, CDC42EP3, CDH8, CEBPG, CEBPZOS, CEP295, CEP350, CERS6, CFL2, CHCHD2, CHCHD6, CHIC1, CHRM2, CISD1, CKAP5, CLASP2, CLDND1, CLEC2D, CLGN, CLIC4, CLIC5, CLIP1, CLIP4, CLTC, CMYA5, CNN1, CNOT11, COBL, COG5, COPS2, CORIN, CORO6, COX20, COX5A, COX7B, COX7C, CPEB4, CPVL, CREBRF, CRYAB, CRYBG3, CSAD, CSDE1, CTNNA3, CTNNB1, CUL2, CUL3, CUTC, CYCS, CYP1B1, CYP2J2, CYP46A1, CYTIP, DAAM1, DAB1, DCAF5, DCAF6, DCUN1D1, DDX23, DDX51, DEK, DENND1B, DENND4C, DENND5A, DENND5B, DGKH, DGKI, DGLUCY, DISC1, DLAT, DLD, DMAC2L, DMD, DNAJB9, DNAJC13, DNAJC24, DNM2, DRC8, DST, DTNA, DYNC1LI1, DYRK1A, DYRK2, E2F6, EEA1, EEF1A1, EIF1, EIF1AY, EIF4H, EIF5A2, EMP2, ENOX2, ENSA, ENTREP1, EPHA7, EPM2AIP1, EPRS1, ERBB2, ERBB4, ERBIN, ERC2, ERCC6L2, ETF1, ETFDH, EXOC1, EXOC5, EXOC6B, EZH1, FABP3, FAM13C, FAM241A, FAM81A, FASTKD1, FASTKD2, FBN2, FBXL17, FBXO11, FBXO3, FBXO32, FBXO40, FBXO9, FERMT2, FGD6, FGF1, FGF12, FGF13, FGF5, FGF7, FGFR1, FHOD3, FILIP1, FLNC, FLOT1, FOXJ3, FRMD3, FRMPD1, FSD2, FSIP2, GAB1, GCNT2, GHR, GLMN, GOLGA4, GOPC, GOT1, GPR174, GPR22, GPR65, GPRIN3, GSE1, GTF2A2, GTF2H1, GTF2IRD2, GUCY1A1, GUCY1A2, GYG1, H2BC21, H4C3, HACD1, HCLS1, HCST, HDIP1, HECTD1, HECTD2, HECTD4, HEPH, HERC2, HERPUD1, HIKESHI, HIVEP2, HIVEP3, HLA-C, HLTF, HMBOX1, HOMER1, HPS5, HSF2, HSP90AA1, HSPG2, HSPH1, HUWE1, IDH3A, IFT81, IFTAP, IL2RG, ILDR2, IMPA1, INO80D, INPP4B, INTS15, ITFG1, ITGB1, ITGB2, ITK, ITSN2, JAK2, JAZF1, JMJD1C, JPH1, KANK2, KANSL3, KAT2B, KAT6A, KCNAB1, KCNH2, KIAA1328, KIDINS220, KIF13A, KIF1B, KIF21A, KIF26B, KIFAP3, KLC1, KLHDC8B, KLHL13, KLHL24, KLHL3, KLHL31, KLHL41, KLRG1, KLRK1, KPNA5, KRABD2, KRCC1, KRR1, KRT8, KTN1, LAMA2, LAPTM5, LARP4, LARP7, LCK, LDB3, LIN9, LMO7, LMOD1, LMOD2, LNPEP, LRATD2, LRIF1, LRRC10, LRRC49, LRRFIP1, LRRFIP2, LSMEM2, LTBP1, LYRM2, LYST, MACF1, MAN1B1, MAN1C1, MAP3K20, MAP3K7, MAP4, MAP4K4, MAPDA, MARCHF7, MARK3, MASP1, MAST4, MATR3, MBNL1, MCC, MCMDC2, MDH1, MDM2, MDM4, MDN1, ME2, MED13L, MED21, MEF2A, MEF2C, METTL5, MFF, MFN2, MFSD11, MGAT5, MICAL2, MIPOL1, MLF1, MLIP, MLLT3, MOB4, MOCS2, MORC4, MORF4L1, MPC1, MPDZ, MROH7, MRPS30, MRPS33, MRTFA, MSRB3, MSS51, MT-ATP8, MT-ND3, MTERF2, MTMR8, MTR, MTUS2, MTX3, MXRA7, MYBPC3, MYCBP2, MYH14, MYL12B, MYL4, MYL6, MYL7, MYO18A, MYO18B, MYOCD, MYOM1, MYOZ2, N4BP1, NAA30, NACA, NAP1L1, NAP1L2, NAP1L3, NARS1, NAV1, NBPF14, NBPF19, NCOA4, NCOR2, NDRG2, NDUFA10, NDUFA5, NDUFAF4, NDUFB5, NDUFB6, NDUFS1, NEBL, NEDD4, NEXN, NFATC3, NFE2L1, NIPBL, NIPSNAP2, NMNAT3, NNT, NOL7, NOMO1, NOPCHAP1, NOTCH2, NOTCH2NLA, NOTCH2NLC, NPNT, NPPA, NPTN, NR1D2, NRP1, NSD1, NSMF, NTN4, NUB1, NUCLEOLIN, NUDT4, NUP210, NUP98, NUSAP1, OBSCN, OCIAD1, OGA, OGDH, OPHN1, OR4F17, OSBPL9, OXCT1, OXR1, PABPC1, PABPC4, PAG1, PAIP1, PALLD, PALM2AKAP2, PAM, PANK1, PAPOLA, PARM1, PARN, PARP15, PCDH7, PCDH9, PCGF5, PCM1, PCMT1, PCMTD1, PDE4D, PDE4DIP, PDHA1, PDLIM5, PDXK, PEAK1, PGGT1B, PGM5, PGRMC2, PHF10, PHF20L1, PIAS2, PICALM, PIGN, PIK3CA, PIK3R1, PITPNA, PITRM1, PKP2, PLCL1, PLEKHO1, PLN, PLXNA4, PMPCB, PNPLA8, PNRC1, POPDC1, POPDC2, POPDC3, PPARA, PPARGC1A, PPARGC1B, PPFIA4, PPHLN1, PPIL3, PPM1K, PPP1R12A, PPP1R12B, PPP1R13B, PPP1R14C, PPP1R9A, PPP2CA, PPP2R3A, PPP2R5C, PPP2R5D, PPP3CB, PPP4R3A, PRDM8, PRDX4, PRICKLE1, PRKAA2, PRKAG2, PRKDC, PROS1, PRXL2C, PSD3, PSMD12, PSME3IP1, PTDSS2, PTGER3, PTGES3L, PTGR3, PTP4A2, PTPN21, PTPRD, PTPRK, PTPRM, PUM1, PUM2, PURA, PYROXD1, QKI, QSER1, RAB21, RAB2A, RAB3IP, RAB9B, RAD23B, RAD50, RALGAPA1, RANBP2, RANBP6, RAPGEF1, RAPGEF2, RASAL2, RASGRP3, RBM20, RBM24, RBM33, RBMS1, RBPMS, RCAN2, RCHY1, RCSD1, RDX, REEP5, REST, RETREG1, RGPD6, RHEB, RHOQ, RIC8B, RICTOR, RIF1, RIOK3, RIT1, RMDN1, RNF111, RNF115, RNF2, RNF216, RNMT, RO60, ROCK2, ROGDI, ROR1, RPAP2, RPL21, RPL8, RPS10-NUDT3, RPS24, RPS3, RRAGD, RSBN1L, RSF1, RSL1D1, RYR2, S1PR1, SACS, SAMD12, SAMD4A, SAMTOR, SBDS, SC5D, SCAF11, SCAI, SCHIP1, SCMH1, SCOC, SCP2, SCRN3, SCYL2, SDHB, SEC11A, SELL, SEMA6D, SENP6, SEPTIN5, SERTM2, SET, SETX, SGMS1, SGSM2, SH3BGR, SIPA1L2, SKA2, SLC16A1, SLC16A7, SLC20A2, SLC25A12, SLC25A3, SLC25A30, SLC25A4, SLC25A46, SLC29A2, SLC2A4, SLC38A1, SLC5A1, SLC8A1, SLCO3A1, SLIT2, SLK, SLMAP, SMC4, SMCHD1, SMIM30, SMPX, SMYD1, SNRPN, SNX6, SOD2, SON, SORBS2, SOS1, SPECC1L, SPHKAP, SPPL2A, SPSB4, SPTBN1, SREBF2, SRRM1, SRSF3, SSBP2, SSPN, STK39, STRIP2, STRN, STUB1, SUGT1, SVIL, SYDE2, SYNDIG1, SYNE1, SYNM, SYNPO2L, SYTL5, TAB2, TACC2, TACR2, TAF5L, TARS3, TASOR2, TATDN3, TBL1XR1, TBX20, TCF12, TCF25, TCP1, TEAD3, TECRL, TET2, THAP9, THUMPD3, TIMM44, TIPARP, TLK1, TMEM126B, TMEM138, TMEM245, TMEM38A, TMEM38B, TMEM45A, TMEM67, TMTC1, TNNC1, TNNI1, TNNT2, TNRC18, TNRC6B, TNS1, TOM1L2, TOP2B, TOPORS, TPM1, TPM4, TRDN, TRIM55, TRIM63, TRMT2B, TRMT9B, TSC22D3, TTBK2, TTC3, TTN, TUFT1, TXLNB, TYW3, UBAP2L, UBE2B, UBE2D3, UBE2Q2, UBE3A, UBR3, UBR4, UCK1, UGP2, UNC45B, UNK, UQCRB, USF2, USP13, USP15, USP16, USP2, USP25, USP28, USP53, USP9Y, VDAC3, VIRMA, VPS13D, VPS26A, VPS37A, VPS54, VWA8, WBP11, WDPCP, WDR13, WDR72, WEE1, WNK1, XIRP1, XPNPEP3, XPO1, XPR1, YARS1, YBX1, YIPF4, YY1AP1, ZBTB37, ZBTB43, ZBTB44, ZC2HC1A, ZC3H12C, ZC3H14, ZEB1, ZFAND6, ZFYVE1, ZMYND8, ZNF106, ZNF181, ZNF302, ZNF415, ZNF436, ZNF441, ZNF460, ZNF528, ZNF571, ZNF638, ZNF639, ZNF655, ZNF710, ZNF736, ZNF75A, ZNF772, ZNF91

Column: develop-150-201899-Dataset4.xlsx-WT_v_UBE2B_Null1_WT_down-ext_gene
Caption: Click here for additional data file
Genes (1189): A1BG, ABCA2, ABCF1, ABHD17A, ABHD17C, ABHD8, ABI2, ACADM, ACADVL, ACCS, ACKR3, ACSM3, ACSS3, ACTB, ACTG1, ACTN4, ACY1, ADAM10, ADAMTS10, ADAMTS7, ADAMTSL2, ADCK2, ADCY3, ADGRA2, AGAP2, AGO1, AGPAT2, AGRN, AKAP17A, AKAP8L, AKR1C3, AKT1S1, ALDH16A1, ALDH18A1, ALDH2, ALG3, AMH, AMN, AMOTL1, AMPD2, AMPD3, ANG, ANGPTL2, ANKRD30BL, ANKRD9, ANKS1A, ANKS6, ANO8, ANXA8, AP1S1, AP2A1, AP2B1, APBA3, APH1A, APOBEC3F, APOE, APRT, ARF4, ARF5, ARFGAP1, ARHGAP39, ARHGDIA, ARHGEF1, ARHGEF10, ARHGEF11, ARHGEF18, ARHGEF2, ARHGEF25, ARHGEF26, ARHGEF40, ARID1B, ARL6IP6, ARRDC1, ARSI, ARSL, ASMTL, ASPHD1, ATAD3A, ATAD3B, ATE1, ATF4, ATF7-NPFF, ATG16L2, ATG4B, ATIC, ATP11A, ATP11C, ATP2B4, ATP2C1, ATP6V0A1, ATP8B2, ATXN2L, ATXN7L3, AXIN2, AXL, B4GALNT4, BACE1, BAG6, BAMBI, BARX2, BAX, BAZ2A, BCAR1, BCKDK, BCL11A, BCL2L12, BCL3, BCL7C, BCORL1, BDKRB2, BDNF, BET1L, BEX3, BICRA, BIRC5, BMP1, BOK, BORCS6, BORCS8-MEF2B, BRD2, BRD7, BSCL2, BTBD2, C11orf24, C14orf132, C1QBP, C1QTNF1, C1QTNF3, C1QTNF6, C1orf159, C2CD4C, CA12, CABIN1, CACNA1C, CACNB3, CACNG4, CADM1, CALD1, CALM1, CAMTA2, CAPN1, CAPN15, CAPN5, CAPZB, CARHSP1, CARM1, CASP2, CASP6, CASP8, CAST, CASTOR1, CBARP, CBX2, CCBE1, CCDC120, CCDC150, CCDC88A, CCND3, CCNL2, CD276, CD99, CDC25B, CDC42EP1, CDC42EP4, CDC42EP5, CDCA5, CDH17, CDH24, CDK10, CDK13, CDK18, CDK2, CDK2AP2, CDK7, CDKN1C, CDKN2A, CDR2L, CDT1, CEBPB, CELSR2, CELSR3, CENPV, CERS4, CFAP410, CFI, CFL1, CHD2, CHD3, CHD9, CHLSN, CHPF, CHPF2, CHST12, CHST14, CHST15, CIRBP, CLDN15, CLEC16A, CLEC1B, CLPP, CLSPN, CLSTN1, CLSTN3, CLTA, CMIP, CNEP1R1, CNIH2, CNN3, CNOT12, CNOT9, COCH, COL15A1, COL27A1, COL3A1, COL5A1, COL6A3, COL9A3, COMMD4, CORO1B, COTL1, CPAMD8, CPNE1, CPNE2, CPZ, CRABP1, CREB3L4, CRELD2, CROCC, CRTAP, CSNK1A1, CSNK1E, CSNK1G2, CSNK2A1, CTBP1, CTBP2, CTDNEP1, CTNND1, CTSB, CTSD, CTTN, CTU1, CTXN1, CUL4A, CUL7, CUX1, CXCL14, CXXC5, CYBA, CYP26A1, CYP26B1, CYP2S1, CYTH2, DAAM2, DAG1, DALRD3, DAPK1, DCAF5, DCN, DCX, DDR1, DENND2A, DET1, DGKZ, DGUOK, DHRSX, DICER1, DKK1, DLG5, DMRT3, DMTN, DMWD, DNAAF5, DNAJC22, DNM1, DNPEP, DOC2A, DOCK6, DPP10, DPY19L1, DPYSL2, DTNB, DTX3, DTX4, DTYMK, DUT, DVL3, DYNC1H1, DYNC2H1, EBF4, EBPL, EFEMP2, EFNA2, EFNA3, EFNA4, EFNA5, EFNB2, EFS, EGFL7, EGR3, EIF2AK3, EIF3F, EIF4E2, EIF4G1, ELF4, EME1, EMILIN1, EMP1, ENC1, ENPP2, ENSA, ENTPD2, ENTREP3, EPB41L1, EPHB1, EPHB4, EPHB6, EPHX1, EPN1, EPN2, EPS8L1, ERCC1, ERF, ERI3, ERO1A, EVA1B, EVX1, EXD2, EXD3, EXOC7, EXOSC4, FAAP20, FADS2, FAHD1, FAM111A, FAM114A1, FAM171A2, FAM174C, FAM187A, FAM20C, FAM219B, FAM222B, FAM50A, FAM89A, FAM89B, FANCG, FARP1, FASN, FBLN1, FBLN7, FBRSL1, FBXL17, FBXL19, FBXO2, FBXO41, FCGRT, FES, FGFR3, FGFRL1, FHIP1B, FHL3, FHOD1, FKBP10, FKBP1A, FLNA, FMNL3, FNDC11, FOXA1, FOXM1, FOXN3, FOXP4, FOXS1, FRMD4A, FSTL1, FTH1, FTL, FTO, FURIN, FZR1, G6PD, GAA, GABRG3, GABRP, GALK1, GANAB, GAREM2, GAS2L1, GATA4, GATAD2A, GGCX, GGH, GLIS2, GLMP, GLT8D1, GLYCTK, GMDS, GMIP, GMPPB, GNAI2, GNAO1, GNAS, GNB2, GNPDA1, GPR137, GPR146, GPR153, GPR78, GPRC5B, GPRC5C, GPRIN2, GRAMD1A, GRK6, GRSF1, GSE1, GSN, GSPT1, GUK1, H1-10, H2AJ, H2AX, H3-3B, HDAC7, HDGFL2, HECTD4, HELZ2, HES1, HES4, HEXB, HGH1, HHEX, HLA-A, HLA-B, HMCN1, HMCN2, HMG20B, HMGCL, HNF1A, HNRNPA1, HNRNPL, HNRNPUL1, HOMER3, HOXC4, HPCAL4, HS1BP3, HS6ST1, HSD3B2, HSPA2, HSPD1, HSPG2, HYAL2, ID1, ID3, IDH2, IDUA, IER2, IER5L, IGFBP2, IGFBP3, IGLON5, IHH, IKZF4, IL11, IL11RA, IL1R1, IMPA2, INAFM1, INF2, INO80B, IP6K2, IPO4, IQCK, IRF2BP2, ITGA5, ITGA7, ITM2B, ITM2C, ITPRID2, JADE2, JDP2, JUND, KANSL3, KCNC3, KCND1, KCNH3, KCNK1, KCNMA1, KCNN1, KCNS3, KCTD17, KDELR1, KDELR3, KDM2B, KHSRP, KIF17, KIF21B, KIFC3, KISS1R, KIT, KLF16, KLF5, KLHL17, KLHL29, KLHL36, KLHL42, KLRD1, KMT5C, KNOP1, KRT13, KRT18, KRT5, LAMA5, LAMB1, LAMB2, LASP1, LAYN, LBX2, LEF1, LENG8, LEPROT, LETMD1, LGR6, LHPP, LIMA1, LIMD2, LIME1, LIMK1, LMF1, LMF2, LMNA, LMNB2, LMTK3, LONP1, LOXL3, LPAR1, LPAR2, LPCAT1, LRCH4, LRFN3, LRP1, LRP10, LRP3, LRP5, LRRC3, LRRC8A, LRRFIP1, LTBP3, LTBP4, LY6E, LZTR1, LZTS3, MACROH2A1, MAD2L2, MAF, MAFB, MAGED1, MAGED4, MAGED4B, MAGI3, MAN1B1, MAN2B1, MAP1S, MAP2, MAP2K2, MAP3K1, MAP3K10, MAP3K11, MAP4K4, MAP7D1, MAPK12, MAPK15, MAPK1IP1L, MAPK8IP1, MAPKAP1, MARCHF9, MARCKS, MARCKSL1, MARVELD3, MATCAP1, MAZ, MBNL3, MBOAT7, MCCC2, MCRIP1, MDFI, ME2, MED15, MED24, MED25, MEF2B, MEGF6, MEIS2, MEIS3, MEN1, MERTK, MEST, METTL26, MEX3C, MEX3D, MFAP2, MFF, MFSD12, MGAT1, MGMT, MICAL1, MID1IP1, MIDN, MIER2, MINK1, MKNK2, MLXIP, MMP14, MMP2, MMP24OS, MON1B, MOSPD3, MOV10, MPDU1, MPG, MPST, MPZL1, MROH6, MRPL34, MRPL40, MRPS34, MRTFA, MSL3, MSX1, MSX2, MTA1, MTA2, MTHFD1L, MTMR11, MTX1, MUC1, MVB12A, MXD3, MXD4, MXRA8, MYADM, MYD88, MYDGF, MYEF2, MYL6, MYO9B, MYPOP, MZT2A, MZT2B, NAB2, NACA, NACAD, NADSYN1, NAGA, NAGLU, NAP1L1, NAT14, NBAS, NBL1, NCKAP5L, NCKIPSD, NCLN, NCOR2, NDRG1, NDUFV3, NECAP2, NECTIN2, NEDD4, NEDD4L, NELFB, NFATC1, NFATC4, NFIB, NGEF, NHERF1, NHERF2, NHSL3, NIBAN2, NICOL1, NINJ1, NKAPD1, NKD1, NLGN2, NLRX1, NME1-NME2, NME2, NME3, NME4, NOTCH3, NOX4, NPDC1, NPHP4, NPW, NR2F2, NR2F6, NRARP, NSMF, NT5DC2, NUBP2, NUMA1, NUP133, NYAP1, NYNRIN, OAF, OAT, OBSL1, OCEL1, ODF2, OGFR, OLFM2, OLFML2A, OPA1, ORAI1, OSBPL7, P2RY6, P3H3, P4HB, PABPC1, PABPN1, PACC1, PAK1, PAPSS1, PAQR6, PATJ, PATZ1, PAWR, PCBP2, PCBP4, PCDH18, PCDHB2, PCDHGA3, PCED1A, PCED1B, PCGF3, PCNX3, PCOLCE, PCSK1N, PDCD2, PDE4DIP, PDGFC, PDGFRA, PDIA3, PDIA4, PDLIM4, PDLIM7, PDZD4, PEDS1, PEX12, PEX5, PFKL, PGAP6, PGGHG, PGLS, PHKA2, PHLDB1, PIEZO1, PIM3, PIP4K2A, PKN3, PKNOX2, PKP1, PKP4, PLA2G2A, PLA2G4A, PLAGL1, PLAT, PLCB3, PLEKHG2, PLEKHG3, PLK2, PLP1, PLPPR3, PLSCR3, PLXNB1, PLXNB3, PLXND1, PNMA3, POLR3D, POMGNT2, PPDPF, PPP1R12C, PPP1R14B, PPP1R9B, PPP4R3A, PPP6R3, PRAG1, PRDM4, PRKAR2A, PRKCSH, PRKD2, PRKD3, PRMT2, PROSER2, PROSER3, PRPS2, PRR36, PRR5, PRRT2, PSD2, PSMA3, PSMA7, PTBP1, PTCH1, PTK7, PTMA, PTMS, PTOV1, PTPRF, PTPRU, PUF60, PXDC1, PXDN, QPRT, QSER1, QSOX1, RAB11FIP5, RAB2A, RAB32, RAB34, RAB36, RAB40B, RAB4A, RABAC1, RABEPK, RAC1, RAC3, RAP1B, RARG, RASA4, RASGRP1, RASSF7, RBCK1, RBMS1, RBP1, RCC1, RCC2, RDH11, RDX, REC8, RECQL5, REEP4, REG3G, RELB, RELL2, RERE, RFC2, RFXANK, RGMA, RHBDD3, RHBDF1, RHOA, RHOB, RHOC, RHOF, RHPN1, RNASEH2A, RNF145, RNF187, RNF215, RNFT2, RNPEP, RNPS1, ROBO3, RPL13, RPL17-C18orf32, RPL28, RPL36, RPL8, RPS2, RPS9, RRBP1, RTN2, RTN4, RTN4RL2, S100P, SAMD11, SAMD14, SARM1, SAXO4, SBF1, SBK1, SBNO2, SCAMP4, SCARA3, SCNN1A, SCRIB, SDC2, SDF2L1, SDR39U1, SDSL, SEC11A, SEC24D, SEC61B, SEL1L3, SEMA3D, SEMA3F, SEMA4G, SEMA6A, SEMA6B, SERAC1, SERF2, SERP1, SERPINA4, SERPING1, SEZ6L2, SF3A2, SFRP2, SFRP5, SFXN3, SGSM3, SH2B2, SH3BP1, SH3GL1, SH3GLB2, SH3PXD2B, SHANK3, SHARPIN, SHC1, SHC2, SHISA5, SHKBP1, SHPK, SHROOM4, SIDT2, SIPA1, SIVA1, SIX5, SKP2, SLBP, SLC10A3, SLC12A9, SLC16A10, SLC16A13, SLC18A3, SLC19A1, SLC1A5, SLC1A6, SLC22A5, SLC25A1, SLC25A22, SLC25A29, SLC25A37, SLC27A1, SLC29A4, SLC2A4RG, SLC2A8, SLC35A2, SLC35B2, SLC35C1, SLC35F2, SLC35H1, SLC38A10, SLC39A1, SLC39A3, SLC43A2, SLC45A1, SLC45A4, SLC66A2, SLC75A1, SLMAP, SLX1A, SMARCD1, SMARCD2, SMARCE1, SMG6, SMIM29, SMO, SMPD4, SNAPC2, SNAPC4, SNRPA, SNRPB, SNRPN, SNX18, SNX3, SNX33, SNX5, SOCS1, SORBS3, SOSTDC1, SOX17, SOX4, SP1, SP3, SP5, SPARC, SPATA20, SPATA2L, SPHK1, SPHK2, SPINDOC, SPINT2, SPNS2, SPON2, SPPL2A, SPPL2B, SPRED3, SPTAN1, SRC, SREBF1, SRP68, SRP9, SRPK2, SRSF11, SRSF2, SRSF9, SSBP4, SSC4D, SSC5D, SSH3, ST3GAL5, STAT6, STIMATE, STK10, STK11, STMN3, STT3A, STT3B, STXBP2, SUFU, SULF2, SUMF2, SUN2, SUPT20H, SV2A, SYNGAP1, SYT10, SYT11, TAFA5, TAMALIN, TBC1D16, TBC1D9B, TCAF1, TCEAL2, TCF21, TCF3, TCF7L1, TCP1, TEAD3, TEKT2, TFAP4, TFPI2, TGFB1, TGIF1, THAP3, THBS2, THBS3, THNSL1, THOC3, TICAM1, TIMP2, TINF2, TIPE1, TJP1, TJP3, TKFC, TKT, TLCD3A, TLE1, TLN2, TM7SF2, TMBIM1, TMED2, TMEFF1, TMEM100, TMEM121, TMEM123, TMEM130, TMEM132A, TMEM132C, TMEM160, TMEM175, TMEM178B, TMEM184B, TMEM200B, TMEM214, TMEM219, TMEM25, TMEM250, TMEM254, TMEM263, TMEM39A, TMEM45A, TMEM54, TMEM9, TMSB4X, TMUB1, TNC, TNFRSF10B, TNFRSF1A, TNIK, TNK2, TNNT1, TNXB, TOR4A, TP53I11, TPBG, TPGS2, TPR, TPRA1, TPT1, TRADD, TRAF4, TRIM11, TRIM27, TRIM28, TRIM62, TRIM8, TRO, TRPS1, TRRAP, TSC1, TSKU, TSPAN14, TSPO, TTC3, TTLL3, TTYH3, TUBA1A, TUBB2B, TUBB3, TUBGCP6, TWF2, TXNL4A, TXNRD3, TYRO3, U2AF2, UBALD2, UBAP2L, UBE2D2, UBE2D3, UBE2S, UBE3A, UBE4B, UBTD1, UHRF1, ULK1, UNC45A, UNC93B1, UNK, USP19, USP5, VASP, VAT1, VAV2, VHL, VIM, VKORC1, VMA12, VOPP1, VPS54, VWA1, WBP1, WDR18, WDR6, WIPF1, WNT2B, WNT9B, WSB2, XPO6, XRCC6, YDJC, YES1, YIF1A, YIF1B, YIPF2, YIPF3, YPEL3, YWHAB, YWHAE, ZBTB7B, ZBTB7C, ZC3H3, ZDHHC4, ZDHHC8, ZDHHC9, ZFAND2B, ZFHX3, ZFTA, ZMIZ2, ZMYND8, ZNF444, ZNF467, ZNF48, ZNF503, ZNF579, ZNF580, ZNF581, ZNF738, ZNF775, ZNF875, ZSWIM4

Column: develop-150-201899-Dataset4.xlsx-WT_v_UBE2B_Null2_WT_up-ext_gene
Caption: Click here for additional data file
Genes (715): AAK1, AAMP, AASS, ACADM, ACTC1, ACTN2, ADAM23, ADAP1, ADCY5, ADPRHL1, AGFG1, AGL, AHNAK2, AJUBA, AKAP13, AKAP6, ALKBH5, ALPK2, AMD1, ANAPC16, ANK2, ANK3, ANKRD1, ANKRD11, ANKRD18A, ANO6, ANTXR2, AP1M1, AP1S2, AP4E1, APBB1, APLP2, APOBEC2, ARHGAP23, ARHGEF28, ARHGEF9, ARID1B, ARIH2, ASB2, ASNS, ASPH, ATAD1, ATG16L1, ATP13A3, ATP2A2, ATP2B4, ATP5F1C, ATP5MC1, ATP5MF, ATP5PB, ATP5PF, ATP6V1H, ATRX, B2M, BAG1, BCAP29, BCLAF1, BEX3, BLTP1, BMP7, BNIP2, BPNT1, BRWD1, BUD31, BZW2, C10orf71, C1QBP, C5orf24, CACHD1, CACNA1C, CACNA2D1, CACNB2, CALD1, CAMK2D, CAP2, CAPZA2, CASQ1, CASZ1, CCAR1, CCDC112, CCDC141, CCDC69, CCL5, CCNC, CCNH, CCNK, CD28, CD48, CD52, CD69, CDC42EP3, CDH8, CDK16, CDK17, CEBPG, CELF2, CERS6, CFL2, CHCHD10, CHCHD2, CHD1L, CHD8, CHIC1, CISD1, CLEC2D, CLGN, CLIC5, CLIP1, CLIP4, CLTC, CLTRN, CMYA5, CNN1, CNOT11, COL19A1, COL7A1, COPA, COPS3, CORIN, CORO6, COX20, COX5A, COX7B, COX7C, CPEB4, CPSF6, CPVL, CRIP2, CRYBG3, CSDE1, CSRP3, CTCF, CTNNA3, CTNNB1, CUTC, CUX2, CYCS, CYFIP1, CYP1A1, CYP1B1, CYP2J2, CYP7B1, CYTIP, DAAM1, DCAF5, DCAF6, DCUN1D1, DDHD2, DDX42, DEK, DENND5B, DGKI, DIP2C, DIPK2A, DISC1, DKK3, DLD, DMAC1, DMD, DNAJC24, DOP1A, DPF3, DPY19L2, DRAP1, DTNA, DUS1L, ECH1, EDC4, EEA1, EEF1A2, EFHD1, EFNA5, EHMT1, EIF1, EIF1AY, EIF2A, EIF4A1, EIF4E3, EIF4G1, EIF4G2, ENO3, ENOX2, ENSA, ENTREP1, EPB41L3, EPCAM, EPHA7, EPRS1, ESRRG, ETFDH, ETV1, EXOC6, FABP3, FAM241A, FAM78A, FASLG, FASTKD1, FASTKD2, FBN2, FBXL17, FBXO11, FBXO3, FBXO32, FBXO9, FEM1C, FERMT2, FGF12, FGF5, FHL2, FHOD3, FILIP1, FLNC, FPGT-TNNI3K, FRMD3, FRMD5, FSD2, FSIP2, FTO, FUS, G3BP2, GAB1, GABRE, GALNT17, GCNT2, GHR, GLMN, GNAS, GOLGA4, GOT1, GPC1, GPR183, GPR22, GSE1, GTF3C3, GUCY1A1, GYG1, H2BC21, H3C6, H4C3, HACD1, HCST, HDIP1, HEPH, HIGD1A, HLA-C, HLA-DQA1, HLTF, HM13, HMGB3, HNRNPU, HOMER1, HR, HSDL2, HSP90AA1, HSPA9, HSPB3, HSPB7, HSPE1-MOB4, HSPG2, HSPH1, IDH3A, IFRD1, IFT22, IFT74, IFT81, IL2RG, IMPA1, INKA2, INTS15, ITGA7, ITGB1, ITGB1BP2, ITGB2, ITK, ITPRID2, ITSN2, JAK2, JAZF1, JMJD1C, KANSL3, KAT2B, KAT7, KCNH2, KIAA1586, KIDINS220, KIF21A, KIF26B, KIFAP3, KLHDC8B, KLHL13, KLHL23, KLHL3, KLHL31, KLRK1, KMT2A, KRABD2, KRR1, KRT8, KTN1, LAMA2, LAPTM5, LCK, LDB3, LEMD2, LIMS2, LIN9, LMNA, LMO7, LMOD1, LMOD2, LNPEP, LONRF2, LPAR4, LRATD2, LRCH3, LRRC49, LRRFIP1, LRRFIP2, LTBP1, LUC7L3, MACF1, MAN1C1, MANEAL, MAP3K20, MAP3K7, MAP4, MAPRE2, MARCHF7, MASP1, MAT2A, MCC, MCMDC2, MDH1, MDN1, MEAF6, MED13L, MEF2A, MEF2C, METTL5, MFN2, MICAL2, MICOS10, MID1, MIPOL1, MITF, MLF1, MLIP, MMAB, MMP15, MOB4, MOCS2, MPC1, MRPL49, MRPS6, MSRB3, MSS51, MT-ATP6, MT-ATP8, MT-ND1, MT-ND2, MT-ND3, MT-ND4L, MT-ND6, MTMR8, MTSS1, MTUS2, MXRA7, MYBPC3, MYH6, MYL12A, MYL12B, MYL2, MYL4, MYL6, MYL7, MYLK3, MYO18A, MYO18B, MYOCD, MYOM1, MYOZ2, NAA30, NACA, NAP1L1, NARS1, NAT14, NAV1, NCKAP5, NCOA4, NCOR2, NDUFA1, NDUFA5, NDUFAF1, NDUFAF3, NDUFAF4, NDUFB1, NDUFB5, NDUFB6, NDUFS2, NEBL, NEDD4, NELL2, NEXN, NFU1, NHP2, NIPSNAP2, NME2, NNT, NOL7, NOL8, NOP56, NOPCHAP1, NOTCH2, NOTCH2NLA, NOTCH2NLC, NPPA, NPPB, NPTN, NRP1, NUB1, NUBPL, NUCLEOLIN, NUDT4, NUP98, OARD1, OBSCN, OPHN1, OSGEPL1, OSTM1, OXCT1, PABPC1, PABPC4, PAIP1, PALLD, PALM2AKAP2, PAM, PAQR3, PCBP2, PCCB, PCDH7, PCGF5, PCM1, PCMT1, PDE4D, PDE4DIP, PDHA1, PDIK1L, PDLIM5, PFKM, PGGT1B, PGM5, PGRMC2, PHC1, PHF20L1, PICALM, PIK3R1, PKP2, PLCL1, PLN, PLXNA4, PMPCB, PNISR, PNPO, PNRC1, POLK, POPDC1, POPDC2, POPDC3, PPARA, PPARGC1A, PPARGC1B, PPHLN1, PPM1K, PPP1R12B, PPP1R14C, PPP2CA, PPP2R3C, PPP2R5C, PPP2R5E, PPP4R3A, PPP5C, PRICKLE1, PRKAA2, PRKAG2, PRKAR1A, PRKAR2B, PRKD2, PROS1, PSMC3, PTGES3L, PTGR3, PTP4A2, PTPN21, PTPRM, PYROXD1, QKI, RAB2A, RAB3IP, RAB9B, RAD23A, RAD23B, RAD50, RAPGEF1, RAPGEF2, RASAL2, RASGRP3, RBM20, RBM24, RBMS1, RBPMS, RBPMS2, RC3H1, RCBTB1, RCN2, RCSD1, REEP5, RETREG1, RGPD6, RHEB, RHOQ, RICTOR, RIT1, RNF10, RNF111, RNF115, ROR1, RPL21, RPL8, RPP14, RPS24, RPS3, RPS6KC1, RRAGB, RRAGD, RSL1D1, RUNX1T1, RYR2, S1PR1, SACS, SAMD12, SAMD4A, SAMTOR, SBDS, SBNO1, SC5D, SCAF11, SCARB2, SCHIP1, SCMH1, SCP2, SCRN3, SDAD1, SEC11A, SEC14L1, SELENOW, SET, SETD3, SFPQ, SGMS1, SGPL1, SH3BGR, SH3D19, SH3PXD2A, SIRPA, SKA2, SLC16A1, SLC16A4, SLC16A7, SLC20A2, SLC25A12, SLC25A3, SLC25A30, SLC25A4, SLC27A6, SLC5A1, SLC8A1, SLCO3A1, SLK, SLMAP, SMIM30, SMPX, SMYD1, SNAP91, SNRPN, SNX10, SNX25, SNX6, SOD2, SORBS2, SORCS1, SORT1, SPATA20, SPHKAP, SPINT1, SPSB4, SPTAN1, SRSF10, SRSF2, SRSF3, SRSF7, ST3GAL3, ST7, STAG2, STARD4, STAU1, STAU2, STK39, STRIP2, STX17, SVIL, SYNE1, SYNM, SYNPO2L, SYNRG, SYPL2, SYT9, TAB3, TACC2, TAF5L, TBC1D8, TBL1XR1, TEAD3, TGOLN2, THOC7, THUMPD3, TIAM2, TIPARP, TJAP1, TLE4, TLK1, TMEM126B, TMEM163, TMEM38B, TMEM40, TMEM67, TMSB4Y, TMTC1, TNNC1, TNNI1, TNNT2, TOP2B, TOR1AIP1, TPM1, TPM2, TRAK1, TRDN, TRIM43, TRIM55, TRIM63, TRMT2B, TRMT9B, TRPC1, TSC22D3, TSFM, TTN, TXLNB, UBA3, UBE2D3, UBE2E1, UBE2H, UBE2Q2, UBE3A, UBN1, UBR3, UGP2, UNC45B, UNK, UPF3B, UPP1, UQCRB, USF2, USP13, USP15, USP16, USP2, USP22, USP28, USP34, USP53, UTP4, UVRAG, VDAC1, VDAC3, VWA8, WDFY3, WDR13, WEE1, WNK1, XIRP1, XPNPEP3, XPR1, XXYLT1, YAF2, YBX1, YY1AP1, ZBTB43, ZBTB44, ZC3H12C, ZC3H14, ZFAND6, ZMAT4, ZMYND11, ZNF181, ZNF283, ZNF302, ZNF441, ZNF460, ZNF549, ZNF639, ZNF664, ZNF717, ZNF736, ZNF829, ZNF875, ZNG1B
